Paper: PMC11134635
Source: Rummagene, which extracts columns of genes from supplementary tables. Genes are given as human symbols even where the study used another organism, and not in the table's order.

Column: 13321_2024_Article_855.nxml-Table_1-Protein_target; 13321_2024_Article_855.nxml-Table_2-Dataset
Genes (7): TP53, PPARG, TDP1, EGFR, AKT1, CDK2, DPP4
